Paper: PMC6296159
Gene lists read by software from the paper's tables and supplementary files (Rummagene). Names were converted to human gene symbols, whatever the organism studied; row order is not kept.

Column: 12935_2018_Article_703.nxml--Gene_symbol
Caption: Under the condition of MM > 0.8 and GS. Pathologic stage > 0.**2**  Candidate hub genes identified by co-expression and MCODE methodsGS.Pathologic_stageASPMKIF14TPX2NEK2MKI67NCAPGDLGAP5KIF4AKIF20AFOXM1CDKN3BIRC5CDC25CCCNB2PBKPOLQMELKCENPASKA1HJURPTROAPBUB1ERCC6LTTKMCM10CDC45GTSE1NEIL3DEPDC1
Genes (29): PBK KIF20A TROAP NEIL3 CDC25C MELK SKA1 HJURP ERCC6L GTSE1 KIF14 CCNB2 DEPDC1 MKI67 TPX2 CENPA TTK FOXM1 BIRC5 POLQ ASPM NEK2 NCAPG BUB1 DLGAP5 CDKN3 CDC45 KIF4A MCM10
